Paper: PMC12884617
Gene lists read by software from the paper's tables and supplementary files (Rummagene). Names were converted to human gene symbols, whatever the organism studied; row order is not kept.

Column: 12967_2025_7559_MOESM3_ESM.xlsx-Sheet1-Unnamed_6
Genes (630): MT-ATP8, TUBA1A, ARGLU1, NAP1L4, ATP5PO, BDP1, MIDN, YPEL3, DDX3X, MZT2A, SRSF6, BTG1, MT1G, HNRNPAB, CCNL1, RPL27, LIMD2, DDIT4, TPT1, EIF3J, LMO4, ARPC2, CHD1, CWF19L2, PGA5, CYBA, GK, NFIL3, JUND, NCK2, RPS26, GNLY, ARID1B, EPB41, SAMSN1, SRSF7, AMD1, RAB11FIP1, RESF1, CD247, GGA2, DOCK8, RPS10, NDUFB8, CEMIP2, FOSB, EIF4A2, BCLAF1, SRSF2, CSNK1G2, GSPT1, HSPA6, OAZ1, CD8A, RPS2, OTULIN, TUBA1B, TUT4, TMSB10, ZNF292, ARID4B, HAPSTR1, PPP1R2, FOXO1, FGFBP2, SPOCK2, KRT81, GOLGB1, UBC, PTPRCAP, CD81, HEBP2, HLA-B, FOSL2, IER5, UBB, WNK1, MAP2K2, TUBA4A, GZMH, ALOX5AP, CAST, MRPL18, SETD2, DYNC1H1, HLA-DRA, ZBTB38, NDUFV2, CCL3L1, KLF2, IL7R, PGA3, CCR6, MT-ND3, TBC1D15, DUSP4, PRRC2C, YWHAB, VMP1, PPP1R15A, EP300, SFPQ, PRDM2, GCC2, NEU1, IK, IFNG, CD74, OGA, H3-3B, MXD4, BHLHE40, SNX9, TENT5C, USP8, DHX36, PDCD7, TTC14, GSTP1, RGS1, VPS37B, IFI16, EEF1G, SYNE1, GLUL, CORO1A, TLE4, CSRNP1, TNFRSF18, RPS18, LARP7, ZNF331, SYAP1, CTLA4, PRF1, H2AC20, ARID5B, RPL32, RNF125, CNOT6L, PABPC1, ATP5MC2, CEBPB, IER5L, CRYBG1, EEF1A1, STK17B, RPL27A, FAM177A1, ZC3HAV1, DNPH1, TRAPPC10, RAB21, CEBPD, ZFP36L1, SPAG9, GNAS, ANXA5, SLC7A5, LSP1, ID2, ARIH1, KLRC3, JUN, MYLIP, GOLGA4, CENPC, PNN, TSPYL2, ODF2L, TNRC6B, JMY, SNRPD2, EIF1AX, EVI2B, AKAP13, NDUFS5, RPLP0, RPL41, CMC1, CD52, CSF1, TNFRSF4, HNRNPU, RPS6, ATM, HLA-C, CSNK1A1, CCL4L2, LGALS1, MYBL1, UBE2S, RNMT, PSME1, IFITM2, SLTM, GZMM, CALM1, MACF1, HNRNPA2B1, CREBRF, CD28, MT2A, PNISR, UBALD2, PMEPA1, PCM1, SKIL, AREG, SRSF3, SELPLG, ZBTB20, HSPA1A, TUBB4B, ANKRD36C, RPL9, TPR, RAC2, NABP1, FAM107B, IFRD1, HLA-DMA, RGS2, CEBPZ, CLIC1, MT-CO3, SERTAD1, LITAF, KPNA4, BPTF, IKZF1, RASGEF1B, ASH1L, TAF10, ARAP2, GPBP1, KLF9, RGCC, OASL, PTGER4, ETS1, SUB1, SMARCA5, H4C3, NSMCE3, CD99, FTH1, TCF7, SLC5A3, TCF25, PHACTR2, CCDC59, CRTAM, DDX46, IDI1, UGP2, U2SURP, SPON2, JUNB, RPL13A, NUCLEOLIN, SC5D, ZNF644, SCAF11, CKS2, SH3BGRL3, HAVCR2, MATK, PNRC1, PMAIP1, ZFAND2A, GYG1, RPS15A, FABP5, HLA-DRB1, NCOR2, USP34, DDX5, IFITM3, BAZ1A, UPF2, ANKRD11, HIGD2A, NKG7, HLA-DPA1, BIRC3, RBM5, DNAJB6, GADD45A, PSMB10, EFHD2, SIRT1, RUNX3, CCR7, SENP7, R3HDM2, SEPTIN7, CD7, PGC, TNFRSF25, LDHA, BATF, KLRC1, NASP, EIF5, RPS20, HSPA1B, TYROBP, KLRD1, GZMA, EIF5B, PPP1CB, PIM2, PTP4A2, ITM2C, GABARAP, APOBEC3G, GPR183, RPL7A, DDX18, PPP1R12A, SRRM2, SDCBP, ATF3, STIM2, STAG2, AKAP9, LMNA, ZRANB2, CCL3, PIK3R1, PPDPF, CD84, ELF1, FAM133B, DNAJA1, DDX21, SLC2A3, HLA-E, CEP350, RPLP2, HLA-DPB1, ANXA1, CCDC186, MPHOSPH8, CYSTM1, GIMAP7, KLRB1, DDX27, RPLP1, PHF3, HSP90AA1, HSPA8, MT-ND4, BTG2, USP15, IL2RA, MT-CYB, UCP2, TRA2B, LAG3, DNAJB1, CDV3, RNF19A, PTPRC, IRF1, OFD1, AQP3, DNAJC21, SAFB2, CXCR4, IDH2, PAXBP1, TIFA, DUSP2, DDX17, KRR1, RPL7, FXR1, REL, ATP4B, ATP5F1E, VAMP2, CITED2, S100A4, RPL4, RPL37A, DYNLL2, RPL11, IFITM1, CD69, CCSER2, SQSTM1, PBXIP1, JOSD1, URI1, MT-ATP6, GNAI2, FCGR3A, RBM25, TNFSF9, N4BP2L2, SH2D1B, TXLNG, SLC4A7, RPL38, DDX24, PIP4K2A, NR4A3, KANSL1, RPS29, TM9SF3, MAP3K8, CD48, SMC5, SYTL3, HEXIM1, KAT6A, IL2RB, CHORDC1, GEM, CORO1B, SON, TTC19, SLC16A3, FCER1G, HNRNPH1, HSPD1, RSRP1, SYF2, KIR2DL4, NOP56, TSC22D3, HOPX, CKB, BRD7, TNF, RSBN1, CELF2, SLFN5, FXYD5, C6orf62, HLA-DQA1, YBX3, GPATCH8, GUK1, KRT86, ABHD17A, CARD16, H1-10, TAGAP, HLA-DRB5, LAT2, MT-ND1, ATF7IP, TRAT1, RABAC1, ATF4, H2AX, SMCHD1, YTHDC1, MT-CO1, CTSW, WAC, YY1, PLIN2, TAMALIN, PDCD4, CD63, XCL1, SET, ITGB1, PSME2, SARAF, GADD45B, RPS11, HNRNPD, CTSD, SPTY2D1, RPL39, ITGB2, IL6ST, SH2D2A, DUSP1, GAPDH, IPCEF1, LIPF, CD8B, ARL4C, RPL22, MYCBP2, ATP1B3, CBX4, NUFIP2, PELI1, PPIB, UTRN, KMT2A, ICOS, ANKRD12, HSP90AB1, LY6E, FOXP3, SYNE2, MDFIC, MT-ND2, FKBP5, RBM39, DEDD2, MYADM, REG1A, RLF, GYPC, TAF1D, IER2, GZMB, ATRX, RPL34, FYN, CFLAR, CST7, MALT1, ATP5MG, KLF6, CCL4, GPR171, LTB, DUSP5, LYAR, SF3B1, BRD1, N4BP1, ARHGDIB, PRP4K, RPS7, INTS6, BTN3A2, CCL5, TAF7, RPS8, RSRC2, LYST, CD38, RPS13, RPL28, PLAAT4, BOD1L1, ANKRD37, RPL23, H2AZ1, DNAJA4, TOP1, SRSF5, NR4A1, ZC3H13, AAK1, EGR1, CD3D, SRRM1, MYL6, CUL3, HSPH1, MZT2B, RNF213, MRPL1, PSMA2, EEF1D, FOS, PSMB9, RPL36A, IQGAP2, KLF13, DNAJB4, SLA, FUS, NR4A2, H1-3, TLN1, SMAP2, ISG20, PYHIN1, SLA2, SPRY1, PSMA7, GZMK, TXNIP, METRNL, STK17A, NKTR, ACP5, ZEB2, COTL1, PIK3IP1, LUC7L3, RPS4Y1, PRDM1, NAP1L1, MAF, GLS, TIPARP, CASP8, VPS13C, HSPE1, STK4, IKZF3, SAT1, CCL20, PPP2R5C, CD27, KLRF1, XCL2, RPL21, TMSB4X, VCAM1, CDK13, RORA, PPP4R3A, PPP1R10, PRPF38B, ARID4A, LDLRAD4, CRIP1, RYBP, CLIC3, FAU, TMF1, RBM26, HCST, RTF1, RHOB
